Source: Rummagene, which extracts columns of genes from supplementary tables. Genes are given as human symbols even where the study used another organism, and not in the table's order.

Genes (49): OSBPL5 SORT1 LIPG ANGPTL8 VAPB APOB PLTP APOA2 ABCG5 ABCG8 MYLIP NCEH1 NPC2 ANGPTL4 APOH NPC1 LRP2 SCARB1 LDLRAP1 ABCB11 APOC2 APOA1 VDAC2 CD36 LPL ANGPTL3 PCSK9 LPA LRPAP1 VAPA TSPO VDAC3 LIPC APOC1 STARD3 ABCA1 CYP27A1 CYP7A1 LCAT APOE LRP1 APOA4 VDAC1 STAR LIPA APOC3 CETP LDLR CIDEB
Column: Table1.xlsx-Supplementary_Table_1-Gene

Paper: PMC12217220
